Gene lists read by software from the paper's tables and supplementary files (Rummagene). Names were converted to human gene symbols, whatever the organism studied; row order is not kept.

Genes (336): ABCA6 ABCE1 ABHD12B ACADM ACSF3 ADAM19 ADAMTS14 ADPGK AGPAT3 AGTPBP1 AIMP1 AKNA AKT2 ANKRD33B ARHGAP17 ARL14EPL ARL5A ARL6 ARMC5 ASNS ATP11A ATP9B AXIN1 BLTP3A C11orf24 C5AR1 CACTIN CADM1 CAMKV CAPN7 CASK CBLB CCDC57 CCDC71L CCND2 CCR7 CCZ1B CD160 CDCA4 CDH1 CDR2 CELSR1 CEP78 CERS6 CHST15 CHST2 CLIC3 CLMN CNOT2 CNTNAP5 COA5 COL24A1 COL27A1 COPS8 COXFA4L3 CTSK CTSW CUL1 CYBB CYSLTR2 DAPK1 DCSTAMP DDIT4L DHRS3 DHRS7 DIAPH1 DLC1 DNAJC16 DNASE2 DOCK4 DUSP10 DYNC1I2 EBF1 EIF3C ELAC1 ELL ERMAP EXTL3 EZH2 F13A1 FAM107B FAM167A FCGR3A FKRP FN3KRP FPR3 FTL GALNT6 GALNT7 GAS7 GLRB GLT1D1 GOLGA3 GSDMB GSK3B GTF2F2 GTF2I GYPC HDHD3 HIC2 HIVEP3 HLA-DRB1 HMMR HNRNPD HS6ST1 HTRA3 IGLL5 IKZF2 IMP3 INPP5F ITGAE KDM4C KHDRBS3 KLHDC4 KPNA1 KRTAP5-9 LAPTM5 LHFPL2 LMNA LRRC39 LRRC8A LSP1 LYSMD4 LYZ MAF MAP10 MAP3K4 MAP3K8 MAP4K1 MAU2 MBTPS1 MDH1B MED4 MEGF10 MFSD6L MR1 MTF2 MYO18A NAMPT NCAM1 NCF2 NCOR2 NFKB1 NHLRC1 NPTX1 NRP1 NTSR1 NUDT1 NUMB NUP210 OASL OGFRL1 OR2T8 P2RX4 PABPC4L PACRG PAG1 PAPOLG PARD6G PAX8 PBX4 PCED1B PCIF1 PDCD1LG2 PDE3B PDLIM1 PELI2 PFDN4 PGM2 PHLDA1 PHYKPL PICALM PIGY PIK3CG PIK3R5 PITRM1 PIWIL4 PLAT PLCG1 PLEKHO2 PLIN3 PLXNB3 PMFBP1 PNRC1 POC1B PODXL POLE POMC PPCDC PPP1CB PPP1R16B PPP1R3D PREX1 PRKRIP1 PSMA3 PTGER3 PTGES3 PTGS1 PTP4A1 PTPN1 PTPRG RAB14 RABGAP1L RABGGTB RABL3 RASGEF1A RASSF3 RBM15B RBM43 RBM45 RBPJ REPS1 REST RFFL RFT1 RFXANK RGS12 RIMBP3 RNF122 RNF146 RNF175 ROCK2 RPA2 RPLP1 RPRD1A RPTOR RUNX3 SCARB1 SCCPDH SCRN1 SECTM1 SEPSECS SFMBT2 SFXN4 SH2D4A SH3BP5L SH3D19 SH3TC2 SHMT2 SIGLEC14 SIK1 SKA3 SLC15A4 SLC18A2 SLC20A1 SLC25A27 SLC25A38 SLC27A4 SLC38A1 SLC38A12 SLC38A7 SLC44A5 SLC4A1 SLCO5A1 SMCO2 SMYD5 SNAPC4 SPAST SPIN1 SPTBN1 SRCAP SREK1 ST6GALNAC1 STIM1 STK38L STX11 STX2 TBCK TCFL5 TEK TESC TEX2 TFB1M THY1 TIGD6 TIMP4 TJP2 TLE3 TM2D3 TMEM11 TMEM127 TMEM265 TNFRSF21 TOM1L1 TP53BP2 TPM2 TRAF6 TRAP1 TRMT10B TSKU TTBK2 TTYH3 TUBA1A TUBB3 UAP1L1 UBAP1 UBE2E2 UBE2E3 UBE2K UBE2Z UBE3D UBN1 UHMK1 UNG UQCR10 USP10 VAC14 VAPA VASH1 VASH2 VDAC1 VLDLR VSTM4 WDR26 WIPI1 WNT10B WNT11 YES1 YTHDC2 ZBED11 ZBP1 ZBTB47 ZBTB6 ZFYVE16 ZKSCAN4 ZNF202 ZNF24 ZNF316 ZNF425 ZNF428 ZNF518A ZNF771 ZNF837 ZNF880 ZNRF1 ZSCAN2
Column: 41375_2022_1744_MOESM4_ESM.xlsx-AP-1_gene_module-AP-1_gene_module_with_gene_expression_data_and_ChIP_target_status; 41375_2022_1744_MOESM4_ESM.xlsx-AP-1_gene_module-Unnamed_1
Caption: and their genes are “wired”. The C/EBP and AP-1 families represent major nodes, with **3**  Supplementary Dataset 3

Genes (329): ABCA1 ABCC2 ACAD11 ACSF3 ADAP1 AFMID AGO4 AIFM2 AIMP1 AKAP8 AKR1E2 AMD1 ANLN ARPP21 ATP8B4 B3GNT2 BRD10 C2CD5 C5AR1 CACUL1 CD244 CD2AP CD83 CDC5L CDH6 CEP192 CETN3 CHRAC1 CLDN5 CLNS1A CLSTN1 COQ7 COX7C CPQ CRISPLD1 CSF1R CTF1 CXCR4 CYB5R3 CYBA CYBB CYSLTR2 CYSTM1 DDO DECR1 DENND3 DGKG DHCR24 DHX29 DIS3L DLC1 DNAH8 DNAJA1 DNAJC25 DNAJC5B DNASE2 DOK3 DPH3 DUSP1 EIF3G ERLN ESCO1 ETV6 FAM219A FANCL FBLN5 FBXL13 FBXL20 FCN1 FNDC3B FOXN2 FPR3 FUS GABRR2 GAK GALT GBP5 GLA GLT1D1 GMDS GRAMD4 GTF2F2 GTF2I GTF2IRD2B GXYLT2 HCK HIC2 HIF1A HMGB2 HS6ST1 HSD17B6 HSH2D ICAM3 IFFO2 IKZF2 INPP4A IQGAP2 IQGAP3 IRF5 IRF8 ITGA9 KNSTRN LACC1 LEMD2 LHFPL2 LPAR1 LRRN1 LSP1 LTBR LUC7L3 LYSMD4 LYZ MAN1A1 MAP10 MAP3K4 MAPK8IP3 MARCKS MBTPS1 MCAT MGAT4A MGLL MIB2 MICU1 MPO MPZL1 MRPL21 MSH2 MSL1 MUTYH MYCBP2 MYO9B MYSM1 NAIF1 NAMPT NCF1 NDUFS1 NEDD9 NETO1 NETO2 NME4 NMT2 NOS2 NRN1 NT5C OCIAD2 OLIG2 OPN3 ORM1 OSBPL5 P2RX4 PABPC1 PARP4 PCSK5 PDE3B PDHX PDK1 PDLIM1 PDZD7 PECAM1 PELI2 PGD PHF21A PHF8 PHLDB1 PLEKHF2 PMFBP1 PMS1 POC1B PODXL POLD1 POLN POLR3A POU4F1 PPARGC1A PPP1CB PRAM1 PREX1 PROSER2 PSMA3 PSMB1 PTEN PTGIR PTK2B PTPN1 PTPRG PTTG1IP QPCT RABGGTB RAI1 RBM18 REST REV1 RGS9 RHNO1 RNF122 RPA2 RPP25 RPRD1A RPS28 RPS6KL1 SAT1 SCCPDH SEC31A SECTM1 SEL1L SEPSECS SERPINB8 SGK1 SIN3B SIRT5 SKA3 SKI SKIC8 SLC17A9 SLC18A2 SLC25A21 SLC25A27 SLC30A1 SLC35E3 SLC38A12 SLC41A1 SLC45A4 SLCO4A1 SLTM SMCHD1 SMYD5 SNAPC4 SNRNP27 SNX20 SNX33 SP2 SPDYC SPG7 SPRY2 SREK1 SRGAP2 SRGAP2C SRGN SRP72 SRSF4 STK24 STT3B SYCE2 SYN2 SYTL3 TACSTD2 TAF5L TAGAP TAX1BP3 TBC1D10A TBC1D9B TBP TCN2 TECPR1 TEK TEX2 TEX22 THEMIS2 TMBIM1 TMED10 TMED2 TMEM120A TMEM126B TMEM131 TMEM163 TMEM181 TMEM203 TMTC2 TNRC6B TNS2 TOMM20 TP53BP2 TPM4 TPMT TPRA1 TRAF3 TRAF3IP3 TRIM24 TRIM25 TRIM33 TRIM71 TRMT61A TRPM2 TSNARE1 TTC27 TTI1 TTLL4 TWSG1 UBASH3B UBE2T UBE3D UBL3 UBL5 UBXN2B UQCR11 USP13 USP36 UTP6 UVSSA VAPA VASH2 VPREB1 VPS8 VSTM4 WAC WBP11 WDFY1 WDR86 XIAP XPO1 XPO4 YES1 YPEL2 YY1AP1 ZBED11 ZBP1 ZBTB47 ZBTB8A ZC3H12D ZFAT ZFP36L1 ZNF175 ZNF333 ZNF408 ZNF425 ZNF516 ZNF518A ZNF589 ZNRF1
Column: 41375_2022_1744_MOESM4_ESM.xlsx-CEBP_gene_module-CEBP_gene_module_with_gene_expression_data_and_ChIP_target_status; 41375_2022_1744_MOESM4_ESM.xlsx-CEBP_gene_module-Unnamed_1
Caption: and their genes are “wired”. The C/EBP and AP-1 families represent major nodes, with **3**  Supplementary Dataset 3

Genes (475): ABHD12B ACAA1 ACSF3 ACTR3B ACTR3C ADAM19 ADAMTS10 ADAMTS14 ADCY4 ADGRA3 AGA AGRN AGTRAP AIFM2 AKNA AKR1E2 ALCAM ALDH7A1 AMD1 ANGPT1 AP3M2 ARFGAP3 ARHGAP15 ARHGEF7 ARID1A ARPP21 ASAP1 ASCC3 AXIN1 B3GNT2 BCL2 BCL7A C1GALT1C1 CACNA1D CACUL1 CADM1 CAMKV CAPN10 CAPN7 CASK CCDC9 CCR6 CD160 CD2 CD2AP CDC42EP3 CDYL CEP192 CEP78 CETN3 CHST15 CHSY3 CMAS COA5 COLEC12 COX7C CRACR2A CTDP1 CTDSP2 CTDSPL2 CTNNBIP1 CTSD CUL1 CXCR4 CYLD DBI DCHS1 DCSTAMP DDIT4L DENND2D DENND6B DGKG DGKZ DHCR24 DNAH6 DNMT3A DOT1L DPAGT1 DSP DUSP10 DYM DYNC1LI2 EFR3A EHD3 EIF1B EIF3C ELAC1 ELL ELMO1 EPHX1 EPS15 EPS15L1 ERCC8 ETV5 EYA1 EZH2 FAM107B FAM110B FAM167A FAM53B FBP1 FBRSL1 FCER1G FCGR3A FCMR FCN1 FCRLB FDFT1 FGD4 FGF7 FHIT FILIP1L FUT1 GALNT14 GALT GATM GBE1 GDAP1 GLP1R GLRX3 GMFG GNG7 GOLPH3 GPD2 GPR107 GPR12 GSTM2 GYPC HAUS8 HAVCR1 HCK HMMR HNRNPD HNRNPLL HPCAL1 HS3ST3B1 HS6ST1 HSPA8 HTRA3 IBTK IFT140 IGLL5 ILKAP INHBA INPP4A IQGAP2 IQSEC1 IRF8 IRX1 ITGA9 JARID2 KCNG2 KCNIP2 KCNQ1 KCTD15 KCTD2 KCTD5 KDM4B KHDRBS3 KPNA1 KRTAP5-9 LBH LMO2 LPAR1 LPGAT1 LRIG1 LRPAP1 LRPPRC LRRC43 LRRN1 LTBR LTC4S LUC7L3 LYSMD4 MAFB MAFK MAP10 MAP4K1 MAPK7 MARCKS MAST2 MCM4 MDFI MDN1 MEF2A MEIS1 MIMS2 MLLT10 MN1 MS4A14 MX2 MXD4 MXRA7 MYBL2 MYO1F MYSM1 N4BP1 NAMPT NAPG NCAM1 NCF1 NDUFA13 NDUFS1 NEDD9 NFKB1 NOAZFP NOS2 NRBF2 NRCAM NRN1 NSFL1C NTPCR NUDT1 NUTM2A OGDH OR2T8 ORC4 PAG1 PAPOLG PAQR5 PARD3 PARP4 PCF11 PCIF1 PCSK5 PDE3B PDIA6 PDK1 PDLIM1 PEF1 PHF20L1 PHKA2 PICALM PIK3R4 PIK3R6 PLCG1 PLEKHG3 PLEKHO2 POMC POMP POU4F1 PPCDC PPIC PPM1F PPP1CB PPP2R2A PPP2R2D PRCP PREX1 PRF1 PRKAA1 PRKCB PRRG1 PSMB1 PTCD3 PTGER4 PTGR2 PTP4A1 PTPRE PTTG2 PYGB QPCT QSOX1 QTMAN RAB7A RAB8A RAD23B RAG2 RAI1 RANBP9 RASA2 RASL11A RB1CC1 RBM43 RCAN1 RCL1 RCOR3 RERE RFNG RFT1 RFTN1 RFX2 RFXANK RGCC RGS9 RHOBTB1 RHOU RIMBP3 RIN3 ROCK2 RPA2 RPIA RPL23 RPL31 RPLP1 RPS3A RPS6KA3 RPS6KC1 RPS6KL1 RPTOR RSRC1 RTKN RYBP SACM1L SCAMP4 SCARB1 SCMH1 SDK2 SEC31A SERPINI2 SFI1 SFXN4 SGK3 SGSM3 SHE SHISA5 SIGLEC10 SIGMAR1 SIPA1L2 SKIDA1 SLC14A1 SLC16A3 SLC23A1 SLC25A21 SLC25A38 SLC35E3 SLC41A1 SLC45A3 SLC46A2 SLC48A1 SLCO3A1 SLCO4A1 SLCO5A1 SMARCA2 SMCHD1 SMCO4 SMYD5 SNAPC4 SNX20 SORL1 SOX15 SPAST SPEG SPON2 SPSB4 SREBF2 SRPX SRSF12 SRSF6 SSBP4 SSH1 ST6GALNAC1 STAG1 STEAP3 STK38L STK4 STRIP1 SULT4A1 SUN1 SYCP2L SYTL3 TADA2B TADA3 TAF2 TAF3 TAF5L TANC1 TANC2 TATDN2 TBC1D22A TCTN1 TCTN2 TECPR1 TEX2 TGFB1I1 TIMP4 TJP2 TLE3 TM2D3 TMED10 TMEM131 TMEM167B TMEM177 TMEM178A TMEM181 TMEM38B TMPRSS9 TMTC2 TNFRSF10A TNFRSF21 TNRC6B TOM1L1 TOR4A TOX2 TPCN2 TPST2 TRAF3IP3 TRAM1L1 TRAP1 TRIM24 TRIM68 TRIM71 TRMT10B TRMT11 TRPS1 TRPV4 TSKU TSNARE1 TSSC4 TTC27 TTI1 TTLL1 TTLL4 TUBA1A TUBA8 TUBB1 TUBB3 TXNDC11 TXNRD3 TYRO3 UBAP1 UBASH3B UBE2T UBL3 UCK1 UPB1 UQCRB USP13 USP19 USP3 USP36 USP39 VAPA VASH1 VHL VPS13B VPS13D VWA1 WDR6 WNT10B WNT11 XKR5 XPNPEP2 YES1 YIPF2 YME1L1 YWHAQ YY1 ZBTB24 ZBTB37 ZBTB6 ZC3H12A ZCWPW2 ZDHHC14 ZDHHC4 ZFAND5 ZFP36 ZFP36L1 ZFYVE16 ZMIZ1 ZNF175 ZNF276 ZNF292 ZNF341 ZNF343 ZNF425 ZNF469 ZNF557 ZNF618 ZNF619 ZNF79 ZNF830 ZNF92 ZNRF1 ZSWIM4
Column: 41375_2022_1744_MOESM4_ESM.xlsx-RUNX_gene_module-RUNX_CEBP_and_FOS_GRN_modules_with_gene_expression_data_and_ChIP_target_status
Caption: and their genes are “wired”. The C/EBP and AP-1 families represent major nodes, with **3**  Supplementary Dataset 3

Genes (477): ABHD12B ACAA1 ACSF3 ACTR3B ACTR3C ADAM19 ADAMTS10 ADAMTS14 ADCY4 ADGRA3 AGA AGRN AGTRAP AIFM2 AKNA AKR1E2 ALCAM ALDH7A1 AMD1 ANGPT1 AP3M2 ARFGAP3 ARHGAP15 ARHGEF7 ARID1A ARPP21 ASAP1 ASCC3 AXIN1 B3GNT2 BCL2 BCL7A C1GALT1C1 CACNA1D CACUL1 CADM1 CAMKV CAPN10 CAPN7 CASK CCDC9 CCR6 CD160 CD2 CD2AP CDC42EP3 CDYL CEP192 CEP78 CETN3 CHST15 CHSY3 CMAS COA5 COLEC12 COX7C CRACR2A CTDP1 CTDSP2 CTDSPL2 CTNNBIP1 CTSD CUL1 CXCR4 CYLD DBI DCHS1 DCSTAMP DDIT4L DENND2D DENND6B DGKG DGKZ DHCR24 DNAH6 DNMT3A DOT1L DPAGT1 DSP DUSP10 DYM DYNC1LI2 EFR3A EHD3 EIF1B EIF3C ELAC1 ELL ELMO1 EPHX1 EPS15 EPS15L1 ERCC8 ETV5 EYA1 EZH2 FAM107B FAM110B FAM167A FAM53B FBP1 FBRSL1 FCER1G FCGR2C FCGR3A FCMR FCN1 FCRLB FDFT1 FGD4 FGF7 FHIT FILIP1L FUT1 GALNT14 GALT GATM GBE1 GDAP1 GLP1R GLRX3 GMFG GNG7 GOLPH3 GPD2 GPR107 GPR12 GSTM2 GYPC HAUS8 HAVCR1 HCK HMMR HNRNPD HNRNPLL HPCAL1 HS3ST3B1 HS6ST1 HSPA8 HTRA3 IBTK IFT140 IGLL5 ILKAP INHBA INPP4A IQGAP2 IQSEC1 IRF8 IRX1 ITGA9 JARID2 KCNG2 KCNIP2 KCNQ1 KCTD15 KCTD2 KCTD5 KDM4B KHDRBS3 KLHL23 KPNA1 KRTAP5-9 LBH LMO2 LPAR1 LPGAT1 LRIG1 LRPAP1 LRPPRC LRRC43 LRRN1 LTBR LTC4S LUC7L3 LYSMD4 MAFB MAFK MAP10 MAP4K1 MAPK7 MARCKS MAST2 MCM4 MDFI MDN1 MEF2A MEIS1 MIMS2 MLLT10 MN1 MS4A14 MX2 MXD4 MXRA7 MYBL2 MYO1F MYSM1 N4BP1 NAMPT NAPG NCAM1 NCF1 NDUFA13 NDUFS1 NEDD9 NFKB1 NOAZFP NOS2 NRBF2 NRCAM NRN1 NSFL1C NTPCR NUDT1 NUTM2A OGDH OR2T8 ORC4 PAG1 PAPOLG PAQR5 PARD3 PARP4 PCF11 PCIF1 PCSK5 PDE3B PDIA6 PDK1 PDLIM1 PEF1 PHF20L1 PHKA2 PICALM PIK3R4 PIK3R6 PLCG1 PLEKHG3 PLEKHO2 POMC POMP POU4F1 PPCDC PPIC PPM1F PPP1CB PPP2R2A PPP2R2D PRCP PREX1 PRF1 PRKAA1 PRKCB PRRG1 PSMB1 PTCD3 PTGER4 PTGR2 PTP4A1 PTPRE PTTG2 PYGB QPCT QSOX1 QTMAN RAB7A RAB8A RAD23B RAG2 RAI1 RANBP9 RASA2 RASL11A RB1CC1 RBM43 RCAN1 RCL1 RCOR3 RERE RFNG RFT1 RFTN1 RFX2 RFXANK RGCC RGS9 RHOBTB1 RHOU RIMBP3 RIN3 ROCK2 RPA2 RPIA RPL23 RPL31 RPLP1 RPS3A RPS6KA3 RPS6KC1 RPS6KL1 RPTOR RSRC1 RTKN RYBP SACM1L SCAMP4 SCARB1 SCMH1 SDK2 SEC31A SERPINI2 SFI1 SFXN4 SGK3 SGSM3 SHE SHISA5 SIGLEC10 SIGMAR1 SIPA1L2 SKIDA1 SLC14A1 SLC16A3 SLC23A1 SLC25A21 SLC25A38 SLC35E3 SLC41A1 SLC45A3 SLC46A2 SLC48A1 SLCO3A1 SLCO4A1 SLCO5A1 SMARCA2 SMCHD1 SMCO4 SMYD5 SNAPC4 SNX20 SORL1 SOX15 SPAST SPEG SPON2 SPSB4 SREBF2 SRPX SRSF12 SRSF6 SSBP4 SSH1 ST6GALNAC1 STAG1 STEAP3 STK38L STK4 STRIP1 SULT4A1 SUN1 SYCP2L SYTL3 TADA2B TADA3 TAF2 TAF3 TAF5L TANC1 TANC2 TATDN2 TBC1D22A TCTN1 TCTN2 TECPR1 TEX2 TGFB1I1 TIMP4 TJP2 TLE3 TM2D3 TMED10 TMEM131 TMEM167B TMEM177 TMEM178A TMEM181 TMEM38B TMPRSS9 TMTC2 TNFRSF10A TNFRSF21 TNRC6B TOM1L1 TOR4A TOX2 TPCN2 TPST2 TRAF3IP3 TRAM1L1 TRAP1 TRIM24 TRIM68 TRIM71 TRMT10B TRMT11 TRPS1 TRPV4 TSKU TSNARE1 TSSC4 TTC27 TTI1 TTLL1 TTLL4 TUBA1A TUBA8 TUBB1 TUBB3 TXNDC11 TXNRD3 TYRO3 UBAP1 UBASH3B UBE2T UBL3 UCK1 UPB1 UQCRB USP13 USP19 USP3 USP36 USP39 VAPA VASH1 VHL VPS13B VPS13D VWA1 WDR6 WNT10B WNT11 XKR5 XPNPEP2 YES1 YIPF2 YME1L1 YWHAQ YY1 ZBTB24 ZBTB37 ZBTB6 ZC3H12A ZCWPW2 ZDHHC14 ZDHHC4 ZFAND5 ZFP36 ZFP36L1 ZFYVE16 ZMIZ1 ZNF175 ZNF276 ZNF292 ZNF341 ZNF343 ZNF425 ZNF469 ZNF557 ZNF618 ZNF619 ZNF79 ZNF830 ZNF92 ZNRF1 ZSWIM4
Column: 41375_2022_1744_MOESM4_ESM.xlsx-RUNX_gene_module-Unnamed_1
Caption: and their genes are “wired”. The C/EBP and AP-1 families represent major nodes, with **3**  Supplementary Dataset 3

Paper: PMC9883165 (part 2 of 2)
